Gene lists read by software from the paper's tables and supplementary files (Rummagene). Names were converted to human gene symbols, whatever the organism studied; row order is not kept.

Genes (527): ZNF346, PPIA, BCL2, INPP5D, IL1B, NLRP3, IRAK4, TNFSF8, CXCR3, TUBB, CD84, PRPF38A, DHX16, CSF1, IL4R, MAP2K1, MERTK, CD83, CD180, TREM2, TNFSF13B, BTK, TNFRSF10C, CD1A, GTF3C1, TAL1, PLAU, CXCL9, NOTCH1, ATF2, IL18R1, C2, CTSH, CDH1, NUP107, IL1RAP, CCRL2, CEACAM1, CD1C, TLR2, MEFV, TAP2, CXCL3, AGK, IKBKG, ETS1, IGF2R, PLAUR, LAMP3, CHUK, BIRC5, AKT3, IFNA1, MAPK8, ENTPD1, ENG, LYN, REL, IFI16, SPN, SLC19A1, SH2B2, LAIR2, PRKCD, SIGIRR, EGR1, CKLF, EGR2, ICAM2, IRF7, IL12RB1, NFATC2, IGF1R, CYBB, FCGR3A, CD19, BAX, CD24, TIRAP, BST2, HLA-DQB1, STAT2, MAP3K1, CCL7, ELANE, TAP1, HAVCR2, IRF5, MAVS, TNFRSF18, PSEN1, TNFSF13, PSMB8, PSMB7, MS4A2, HLA-DMA, FCGR1A, MAP2K4, NFKB2, BST1, AXL, CFP, APP, ITGAX, OSM, LIF, MAPK14, GPI, TLR1, CARD9, CXCL5, HRAS, REPS1, CEACAM6, CX3CR1, HLA-A, MAP3K7, LILRB3, NOL7, TNFSF14, ITGA2B, IL1A, CD244, BMI1, SPP1, ZC3H14, TARP, ITGAM, TNFRSF12A, CLEC4C, TRAF3, FOS, ANXA1, TLR4, PLA2G6, RNF5, IKBKB, IL15RA, IFNA8, IRAK2, IFNA7, ATG7, CD33, HLA-DQA1, TNFRSF1A, PQBP1, JAML, CTSG, FLT3LG, STING1, IL3RA, SERPING1, ERCC3, JAK1, CCR3, ULK1, CGAS, HLA-DPA1, LILRA1, TAPBP, CD163, HDAC3, JAK3, GPATCH3, ST6GAL1, S100A8, CCL4, RELA, TRIM32, THBS1, CR1, TNFRSF4, NRP1, GZMB, CFB, TAB1, CDKN1A, TMUB2, CCL19, TOLLIP, STAT5B, PDCD1LG2, TANK, CYLD, CD53, ZKSCAN5, ITCH, CSF3R, CCL5, IRF1, CXCL10, SDHA, BLNK, CD48, FCER2, CD38, ARG1, G6PD, CD86, CD200, TNFRSF10B, TLR6, CASP8, CCL22, IFNGR1, IFNAR2, IL10RA, C1QA, LTBR, PPBP, G3BP1, HLA-DRA, CD9, CMKLR1, HLA-DMB, NFATC1, LAMP1, CCR5, CEACAM8, PIN1, RIPK2, CD47, C1QB, SBNO2, CXCL16, TPSAB1, TP53, CCL20, ADORA2A, HSD11B1, ALAS1, LY96, SLAMF7, NFATC3, MRPS5, MIF, PTGS2, CTSL, CYFIP2, NOD1, CXCR4, TNFSF18, IFNB1, IKBKE, C3AR1, ZDHHC1, TNFRSF1B, HLA-DOB, STIM1, IL10, IFNAR1, IRF2, ILF3, CD4, ABL1, HLA-C, TXNIP, CD164, BAGE, FCGR2A, SMAD3, PVR, IL6R, TTLL4, CLEC7A, HCK, BTLA, TGFB1, TNF, TNFAIP3, FUT7, TFEB, CDK1, SERPINB2, IFI35, LILRB2, S100A12, HLA-DPB1, IDO1, CD36, CCL24, LGALS3, IL21R, PNMA1, CSF2RB, PDGFC, MYD88, RUNX1, HLA-G, IL16, ELK1, TRAF2, IFITM1, ALCAM, TNFRSF11A, TREX1, CHIT1, MAPK1, STAT4, FCF1, FLT3, TREM1, CD44, STAT3, NCF4, CTSW, CCL13, CTSS, MAPK3, ECSIT, APOE, LILRA5, THBD, CFD, FCGR2B, TLR10, ISG20, IL33R, DUSP6, ISG15, PCBP1, CD99, POU2F2, TNFRSF14, CD1B, CCR7, CLEC5A, TYK2, ANP32B, ADA, CD68, CD46, NOD2, BATF, NLRC5, ATG5, CD37, MAP2K2, CXCL1, CLEC6A, SOCS1, IL13RA1, CD1D, CXCL11, MAPKAPK2, RELB, CD74, PIK3CG, YTHDF2, IRAK1, CEBPB, LILRB1, ICAM4, CCR2, OAS3, EIF2B4, IRF4, HMGB1, CCR1, PTPRC, TNFSF4, TBK1, FCER1A, IL15, KIT, SF3A3, EP300, NLRX1, VEGFA, LRRC8A, RUNX3, FCER1G, CSF1R, IRF8, MEF2C, IFIH1, IL32, TFRC, CASP10, PTGDR2, IL1RN, PSMB9, MARCO, GUSB, DNAJC14, LAMP2, SYK, A2M, LRP1, ATF1, LTB, SLAMF1, IFIT2, SMAD2, MAP4K2, CD209, TNFRSF9, TLR8, PSMB10, IFNL1, CREB1, TNFSF10, CXCL8, ITGA6, BCL6, CCND3, ICAM1, SIGLEC1, UBC, C3, IL7R, CD63, JAK2, PECAM1, DDX41, CCL3L1, RPS6, LAG3, LY86, DPP4, CD1E, AGBL5, CCL8, CLEC4A, PYCARD, NFKB1, PRG2, ITGAE, CARD11, TTK, STAT6, MICA, HLA-DRB3, IL2RG, ATG16L1, FPR2, CD59, CASP3, PSEN2, TICAM2, CD22, CCL17, ITGA4, TNFSF12, SLC11A1, PPARG, IFIT1, USP39, RIGI, IL22RA2, ITGB2, CCR6, CD276, ITGA5, CD80, HLA-B, MX1, F13A1, SELL, ITGB1, SAP130, COG7, BCL10, CXCR2, NUBP1, HPRT1, NFKBIA, ATG12, TRIM39, MAP3K5, ATG10, SELPLG, ICAM3, MFGE8, TLR3, LCP1, CXCL2, TRIM56, MTMR14, IFNLR1, CCL1, IL6ST, SPA17, AIM2, CD14, MR1, MUC1, DUSP4, ITGAL, TNFSF15, CCL2, CD81, MSR1, IFITM2, TICAM1, PIK3CD, FYN, IRF3, BCL2L1, EWSR1, CD58, IFNA17, S100B, ICOSLG, IL1R2, CD274, PSMD7, TRAF6, IFNA2, CCL3, STAT1, NFE2L2, IL17RA, MRC1, PRKDC, HLA-E, IL18, MAF, CD40, ITGB3, C1QBP, COLEC12, IFI27, MICB, CASP1, IL6, CREB5
Column: EMBJ-41-e109622-s008.xlsx-Table_S2-Unnamed_0
Caption: immunological response seemed stronger after 48 h (Figs 3A and B, and EV5B–D, Dataset **EV2**)  Dataset EV2  Click here for additional data file

Genes (424): CXCL3, CXCL9, CD19, PNMA1, CYBB, CEBPB, CCL13, YTHDF2, PSEN2, SOCS1, CD80, TAB1, PSMB10, BTK, FYN, FOS, MIF, IL15RA, IRAK1, ATF2, CD53, CD1E, PDGFRB, BCL2L1, NFKBIA, FCER2, IL7R, CD59, STIM1, PIN1, LTB, ICOSLG, CD14, ECSIT, CD164, IL15, MAP2K1, CD1B, REL, IRF3, TNFSF4, CXCL8, NFKB1, CCR1, STAT5B, TP53, PTPRC, COL3A1, IL17RA, TNFRSF14, RNF5, PPARG, ITGAL, TNFSF13, ENTPD1, JAK1, IKBKE, TTK, TRIM56, STAT2, CD74, TARP, TREX1, MSR1, IRF4, ITGB2, CTSL, PSMD7, LRP1, HLA-G, IL12A, CCL2, CTSH, IRF5, ITGAX, CYLD, CEACAM8, CARD9, CD40, ADA, LILRB3, CCR6, TFRC, TNFRSF1A, ETS1, CD86, LYN, BST2, C3AR1, CD36, IFNLR1, A2M, PTGDR2, ITGA2B, ANXA1, ITGB1, MFGE8, CCL22, NRP1, IDO1, TYK2, CD79B, JAK3, HLA-DPB1, CD68, IL6ST, MAPK14, EWSR1, NOD1, IL1RN, TNFSF13B, ICAM3, HLA-DOB, PSMB8, PQBP1, NLRC3, LAMP1, MAPK8, IRF2, AKT3, BMI1, CREB5, CD244, CGAS, HLA-B, TPSAB1, EGR2, LCK, THBS1, CCL24, IL18R1, TNFRSF1B, PIK3CG, CD63, CFP, SPN, JAK2, IL33R, NLRC5, NFATC2, IL18, CLEC6A, CXCR2, PSMB7, MX1, STAT1, ITGAE, CD44, MAP4K2, CASP1, CASP8, IFIT2, G3BP1, CFD, CD1D, C1QBP, MARCO, GZMB, EP300, TREM2, PSMB9, BAX, HCK, CSF1, IL2RG, CLEC4A, AXL, NLRX1, APOE, IL6R, HLA-DRB3, CD48, POU2F2, MAP3K7, CXCL2, RIPK2, CD22, DUSP4, TTLL4, ATG7, MAPK1, TRIM32, TNFRSF12A, ANP32B, FCGR2B, CD99, NFKB2, CD9, CR2, MAPK3, CXCR4, SERPING1, IFITM1, NCF4, FCGR2A, PVR, CXCL16, CHIT1, CCL3, CXCL10, DUSP6, CD24, SBNO2, NFATC3, CD4, MAP3K5, UBC, CCR7, ENG, AGBL5, SMAD2, TGFB1, GPI, ST6GAL1, MAPKAPK2, TNFAIP3, SELPLG, PRKDC, ILF3, ITGA4, CASP3, ATF1, JAML, IL1B, STING1, LILRA1, S100B, AIM2, IGF2R, SLC11A1, SLC19A1, IGF1R, CCL3L1, CCL1, BIRC5, IL6, CXCL5, SH2B2, IRAK2, EGR1, S100A8, OAS3, IL4R, IL16, MS4A2, CXCR3, LRRC8A, CXCL11, TICAM1, CSF3R, TLR4, MAF, TNFSF10, IFITM2, TRAF6, MAP2K2, ITGAM, ADORA2A, ATG5, CTSS, ALCAM, CSF2RB, TLR8, HMGB1, CHUK, LCP1, SYK, CD81, HLA-DQB1, C1QA, IFI16, STAT3, IRF1, CD38, TNFSF14, CCL4, PLAU, PPBP, THBD, SERPINB2, HLA-C, STAT4, SIGLEC1, TANK, IL17RB, LTBR, BATF, LAMP3, TBK1, IKBKB, CFB, CD58, TLR1, TRAF2, APP, CD47, TGFB2, PIK3CD, IFIT1, RIGI, DDX41, TNFRSF10B, NLRP3, CCRL2, BST1, IFNAR2, CLEC7A, CDK1, ITCH, IRF8, MERTK, BCL6, FCER1G, IRAK4, CD276, ULK1, PSEN1, TMEFF2, SPP1, HLA-DRA, CEACAM1, CKLF, BCL10, NFATC1, CD1C, PCBP1, TNFRSF18, REPS1, IFNAR1, BCL2, RUNX3, MRC1, IFIH1, CARD11, PLAUR, RELB, ISG20, HAVCR2, MYD88, RPS6, CMKLR1, IFNL1, IFNGR1, LILRB2, CCND3, IL10RA, TLR10, TLR2, LGALS3, IKBKG, IL3RA, FCGR3A, CD84, CD274, ICAM1, SLAMF7, HLA-A, ITGA5, NUP107, HLA-DMB, CLEC5A, LAMP2, DMBT1, MAVS, PLA2G6, LY96, MICB, CD46, VEGFA, KIT, CR1, NOTCH1, IL12RB1, LILRB1, CCR2, TAP1, GTF3C1, LIF, ISG15, IRF7, PRG2, CD83, HLA-DPA1, CDKN1A, ICAM4, TNF, TNFSF12, TOLLIP, CCL8, CYFIP2, TXNIP, PTGS2, LILRA5, OSM, TAP2, HLA-DQA1, IFI27, PECAM1, CD163, LAIR2, SMAD3, TAPBP, CDH1, ABL1, ZDHHC1, HLA-E, RUNX1, IFI35, C1QB, INPP5D, CD180, TRAF3, MAP3K1, HLA-DMA, ELK1, PRKCD, CCL7, ATG16L1, IL13RA1, CREB1, CCL17, NFE2L2, IL1RAP, STAT6
Column: EMBJ-41-e109622-s006.xlsx-Table_S3-Unnamed_0
Caption: stronger after 48 h (Figs 3A and B, and EV5B–D, Dataset EV2 and Dataset **EV3**)  Dataset EV3  Click here for additional data file

Paper: PMC9108609
